Paper: PMC13647677
Gene lists read by software from the paper's tables and supplementary files (Rummagene). Names were converted to human gene symbols, whatever the organism studied; row order is not kept.

Column: v1.xml-Table_4-Item
Genes (10): EDN1, EDN2, EDN3, EFNA5, POLR3A, POLR3B, POLR3C, POLR3D, TPCN1, TPCN2
